Paper: PMC12799675
Gene lists read by software from the paper's tables and supplementary files (Rummagene). Names were converted to human gene symbols, whatever the organism studied; row order is not kept.

Column: 13402_2025_Article_1140.nxml-Table_1-Human_Gene
Genes (6): HRAS APC TP53 NRAS BRAF KRAS
